Gene lists read by software from the paper's tables and supplementary files (Rummagene). Names were converted to human gene symbols, whatever the organism studied; row order is not kept.

Genes (1033): A2M, AASS, ABCB1, ABCB5, ABCC2, ABI1, ABLIM1, ABR, ACAD8, ACADM, ACER2, ACIN1, ACOX2, ACP5, ACSBG1, ACSL5, ACTG1, ACTR1A, ADAM19, ADAMTS1, ADD3, ADGRA2, ADGRG6, ADGRL1, AFDN, AFF4, AGFG2, AHNAK, AHR, AIDA, AK2, AKAP11, AKR1A1, ALDH1B1, ALDOC, ALG2, ALK, AMH, AMOTL2, ANGPTL1, ANK3, ANKIB1, ANKRD1, ANKRD10, ANKRD17, ANKRD28, ANKRD9, ANO5, ANTXR1, ANXA1, ANXA2, AOPEP, AP1AR, AP1S1, AP3S2, APC2, API5, APOBEC3B, APOLD1, APPL1, ARFIP1, ARFIP2, ARHGAP15, ARHGAP22, ARHGAP29, ARID3A, ARID5A, ARL1, ARL14EP, ARMC8, ARRDC3, ARSJ, ART3, ASAH1, ASB4, ASPH, ASPHD1, ASTN2, ASXL2, ATF3, ATG16L1, ATL3, ATOH8, ATOX1, ATP11A, ATP1B2, ATP6V0A4, ATP6V0E1, ATP6V1G1, ATRNL1, ATXN1, AVL9, AXL, B3GALT2, B3GLCT, B4GALNT1, B4GALNT4, B4GALT1, BAAT, BANF1, BATF, BCAM, BCAN, BCAR3, BCL3, BECN1, BEND6, BEST1, BFSP1, BHLHE40, BHLHE41, BICD2, BICDL1, BID, BIRC7, BMAL2, BMP8B, BNC2, BNIP2, BNIP3L, BRD10, BRWD1, BSN, BTBD10, BTBD9, BTD, BTK, BTN2A2, BZW2, C12orf57, C1D, C1QL1, C1QTNF3, C21orf91, C22orf23, C2CD3, C5orf15, C8orf58, CA11, CA8, CABLES1, CADM4, CADPS, CAMK1G, CAMK2D, CAMK2N2, CAPN3, CAPS, CARNMT1, CASS4, CBFA2T2, CBFB, CBX5, CCDC102A, CCDC136, CCDC88A, CCDC92, CCL2, CCN1, CCN3, CD63, CDC16, CDC25A, CDC37L1, CDH19, CDH2, CDK16, CDK2, CDK4, CEBPD, CELF2, CELSR3, CENPH, CERS2, CFAP61, CHAF1B, CHCHD4, CHCHD6, CHGB, CHL1, CHLSN, CHMP3, CHN2, CHRNB2, CHST2, CHST9, CILK1, CLCN7, CLDN12, CLDN15, CLDND1, CLSTN1, CNN3, CNRIP1, CNTLN, COL5A1, COL5A3, COL6A1, COL9A3, COMT, COPS8, COQ8A, CORO2A, CPLX1, CPQ, CRAT, CREBRF, CREM, CRIM1, CRIP2, CROCC, CSNK1A1, CSPG4, CSPG5, CSRP2, CST3, CTDSP2, CTNNA2, CTNNBIP1, CTSA, CTSL, CTSZ, CTXN1, CUX1, CXCL1, CXCL14, CXCL8, CYB5R2, CYP26B1, CYRIB, DAAM1, DAB2, DBNL, DCT, DCUN1D3, DDAH1, DDAH2, DDI2, DDX39B, DDX3Y, DENND2A, DENND2D, DEPDC1, DEPTOR, DHRS2, DHX33, DIRAS1, DISP2, DKK1, DLX1, DLX2, DNAJC27, DNM1L, DOCK5, DOK1, DOK3, DRC4, DRC8, DSP, DST, DTNA, DUSP10, DYNLT3, DYRK2, EBF3, ECHDC1, ECM1, EEPD1, EFCAB14, EFNA1, EFNB3, EIF4G1, ELK3, ELOVL2, EMILIN1, EMILIN3, EMP2, EN2, ENC1, ENO2, ENPP2, ENTPD7, EPAS1, EPB41L2, EPHA2, EPHA5, EPHB3, ERCC1, ERCC5, ERLIN1, ERO1A, ERRFI1, ESR2, ESRP1, EVA1A, EXTL1, FADS2, FAH, FAM107B, FAM124A, FAM161A, FAM167B, FAM171A1, FAM171B, FAM174B, FAM91A1, FARP1, FASTKD2, FAT1, FAT2, FAXC, FBXO17, FBXO32, FBXO7, FDX1, FER1L6, FGFBP2, FGFR3, FGFRL1, FHIP1A, FHIP2A, FHOD3, FIGNL1, FKBP10, FLNA, FLRT3, FLT1, FMN1, FMN2, FN1, FN3K, FNBP1L, FNDC3A, FNIP2, FOXC2, FOXD2, FOXO6, FREM1, FREM2, FRK, FSTL1, FTH1, FURIN, FUT3, FYCO1, FYN, G3BP1, GAB2, GABRA3, GABRG3, GAGE1, GAGE12F, GAGE12G, GAGE13, GAGE2A, GAGE2E, GALNT3, GAN, GAPDHS, GAS2L1, GAS7, GCNT2, GCNT3, GGPS1, GHR, GINM1, GJB1, GK, GK5, GLI2, GM2A, GNAL, GNG2, GNG4, GNPTAB, GOLGA1, GPAT4, GPC1, GPC2, GPD2, GPI, GPNMB, GPR137B, GPR143, GPR153, GPR155, GPR157, GPR161, GPR180, GPSM1, GREB1, GRIK2, GRK5, GSE1, GSKIP, GSTO1, GSTO2, GSTP1, H1-10, H3-3A, HDIP1, HELLS, HELZ, HERC3, HEY1, HM13, HMGA2, HMGN5, HMOX1, HNMT, HPDL, HPGD, HPS4, HR, HRK, HSD17B14, HSF4, HSP90AA1, HTN1, IFI16, IFI6, IGFBP5, IGLON5, IL24, IL6R, IL6ST, IMPA2, INCENP, ING3, INKA2, INTS6, IRF4, IRS1, ISG20, ITGA1, ITGA3, ITGA6, ITGA7, ITGB5, ITK, ITPKB, ITPRID2, JPH1, JUN, JUND, KATNAL1, KAZALD1, KCNC3, KCND1, KCNH3, KCNJ14, KCNMB4, KCNU1, KCTD20, KHSRP, KIAA0930, KIF16B, KIF23, KIFAP3, KLF5, KLHL15, KLHL2, KLHL6, KLHL8, KRCC1, KRTAP19-1, LARP6, LEF1, LEPROT, LGALS1, LGALS3, LIMA1, LIMCH1, LIMK1, LINGO2, LIX1L, LMLN, LMNA, LONP2, LOXL3, LPCAT2, LPIN1, LRATD2, LRGUK, LRRC55, LRRK1, LTBP1, LYPD1, LYSET, LYST, LZTFL1, MACROH2A1, MAD1L1, MAGEC1, MAK16, MAP2, MAP3K5, MAP4K4, MAP7, MAPK1, MAPK11, MAPK8IP1, MAPKAPK2, MAPKAPK3, MATN3, MB21D2, MBD3, MBP, MBTPS2, MCC, MEA1, MEGF9, MEIS3, METTL6, METTL9, MFAP3L, MIA, MIGA1, MINAR1, MITF, MLANA, MLPH, MMP15, MMP16, MMP2, MMP8, MPZ, MRPS10, MRPS25, MRS2, MS4A15, MSANTD3, MSRB3, MT2A, MTHFSD, MTURN, MUC19, MXD4, MYEF2, MYL12A, MYL12B, MYL6, MYLK, MYLK3, MYO10, MYO1D, MYO1E, MYORG, NABP1, NANOS1, NAP1L5, NARS1, NAV2, NBL1, NCAM1, NCAM2, NDST3, NECTIN2, NECTIN3, NEDD4L, NETO2, NEU3, NFATC2, NFE2L3, NFIA, NGFR, NGRN, NHLRC3, NIPAL1, NIPAL3, NKAIN4, NKD1, NLGN2, NLN, NMD3, NOAZFP, NOVA1, NPAT, NPC1, NPL, NPPC, NPTX1, NR2F1, NR4A2, NR4A3, NRAS, NRCAM, NRG3, NRP2, NSG1, NT5DC1, NUBP1, NUCKS1, NUP58, NUP62, NUP93, OBSL1, OCA2, OLFML2A, OLIG2, OPN3, OPN5, OR7A5, OR7C1, OTUD3, OTUD4, OTULINL, OTX1, P2RY1, P2RY11, P4HA2, PACSIN2, PAICS, PAIP1, PAM, PAQR8, PARD6G, PARVA, PBRM1, PCBP2, PCBP4, PCCA, PCDH1, PCDHGA12, PCYT1B, PDCD6, PDE3B, PDE4D, PDE4DIP, PDE7B, PDGFC, PDZRN3, PEG10, PELI1, PELI2, PEPD, PERM1, PEX10, PEX5L, PGCKA1, PGM1, PHAF1, PHF19, PHKA2, PHLDB2, PI15, PIK3CD, PIR, PITPNC1, PKD1L1, PKD1L2, PLA2G4A, PLAAT3, PLAGL2, PLAT, PLCB1, PLEKHA1, PLEKHA5, PLEKHB2, PLEKHH1, PLK2, PLPP3, PLS1, PLSCR1, PLXNA1, PLXNB2, PLXNC1, PMEL, PMEPA1, POLR2F, POLR3G, POLR3K, POU3F1, POU3F2, PPARGC1A, PPARGC1B, PPFIA1, PPFIBP1, PPM1A, PPM1E, PPM1F, PPM1K, PPP1R14C, PPP1R37, PPP2R1B, PPP2R5C, PRDM4, PRDM7, PREX1, PRICKLE3, PRKACB, PRKD3, PRMT2, PRNP, PRSS56, PRTG, PSAT1, PSEN2, PTBP2, PTDSS1, PTGER4, PTP4A1, PTP4A2, PTPDC1, PTPMT1, PTPN14, PTPRF, PTPRU, PTPRZ1, PTX3, PXK, QKI, QPCT, R3HDM1, RAB11FIP2, RAB11FIP4, RAB17, RAB27A, RAB32, RAB38, RAB39A, RAB3A, RAB3B, RAB3C, RAB6B, RAB8B, RANBP10, RAP1GDS1, RAP2B, RAPGEF2, RAPGEF6, RAPH1, RASEF, RASL10B, RBM12, RBMS2, RBMS3, RBPJ, RCAN1, RCC1L, RELL2, RERE, RETREG1, RFLNB, RFTN2, RGL1, RGS12, RGS20, RHBDF1, RHOB, RHOC, RHOJ, RHOU, RIMS3, RIPK4, RLBP1, RMP64, RNASEL, RND3, RNF144A, RNF144B, RNF150, RNF19B, RNH1, RNLS, ROPN1, RORA, RORB, RPL31, RPS24, RRAGD, RRAS, RRN3, RSPRY1, RTF2, RTKN2, S100A1, S100A10, S100A13, S100A3, S100A4, S100B, S1PR2, SAMD5, SAMTOR, SBK1, SCAMP5, SCARB2, SCARF2, SCD5, SCG2, SCML1, SCRG1, SCRIB, SDC4, SDCBP, SEC14L2, SEC22C, SEC23A, SEC23IP, SEH1L, SEMA3A, SEMA3C, SEMA3D, SEMA5A, SEMA6A, SEMA6B, SERINC5, SERPINB2, SERPINF1, SERPINH1, SERPINI1, SERTAD4, SESN3, SESTD1, SETDB2, SEZ6L2, SFRP1, SGCD, SGPL1, SGTB, SH3PXD2A, SH3PXD2B, SHC4, SHTN1, SIDT2, SIRAL2, SIRPA, SLAIN1, SLAIN2, SLC11A2, SLC16A10, SLC16A6, SLC18B1, SLC19A2, SLC1A3, SLC24A5, SLC25A13, SLC25A16, SLC25A25, SLC25A4, SLC25A43, SLC26A2, SLC2A10, SLC35F1, SLC35G1, SLC37A1, SLC37A2, SLC39A11, SLC44A2, SLC45A2, SLC49A4, SLC61A1, SLC6A15, SLC6A17, SLC7A2, SLC7A6, SLCO4A1, SLCO5A1, SLF2, SLITRK2, SMURF2, SNAI2, SNAPC3, SNRPB2, SNX30, SOCS2, SOD3, SORBS2, SORCS1, SP6, SPAG1, SPATS1, SPATS2, SPATS2L, SPEF2, SPESP1, SPICE1, SPOPL, SPP1, SPRY1, SPRY2, SPRY4, SQSTM1, SRD5A1, ST3GAL6, ST6GALNAC3, STARD10, STK32A, STMN3, STRAP, STX2, STX3, STX7, STXBP1, STXBP5L, SUSD6, SWAP70, SYNJ1, SYNPO2, SYP, SYT11, SYTL5, SZT2, TACC1, TAMALIN, TANGO6, TAPT1, TBC1D14, TBC1D16, TBC1D24, TBC1D7, TBC1D9, TBKBP1, TCEA2, TCF3, TDO2, TDRD3, TDRD7, TESK2, TFAP2C, TFPI, TGFBI, TIMM10, TIMM44, TIMP1, TK2, TM4SF1, TM4SF19, TMBIM6, TMCC3, TMED4, TMED5, TMEM123, TMEM145, TMEM192, TMEM198, TMEM219, TMEM245, TMEM268, TMEM35B, TMEM38B, TMEM39B, TMEM64, TMEM69, TNC, TNFAIP3, TNFAIP6, TNFRSF12A, TNFRSF14, TNFRSF19, TNNT1, TNS3, TOM1L2, TOMM20, TP53TG3D, TPCN1, TPPP, TRIM25, TRIM4, TRIM48, TRIM63, TRPM1, TSC22D1, TSC22D2, TSPAN10, TSPAN14, TTC39A, TTC8, TTYH2, TTYH3, TUBA1A, TUBB4A, TWSG1, TYRP1, TYW2, UAP1, UAP1L1, UBAP1L, UBE2D1, UBE2J1, UBE2Q2, UBE4A, UBR5, UGCG, UHMK1, ULK4, UPP1, USB1, USP15, USP46, USP53, USP54, VASH1, VAT1, VEPH1, VPS33B, VSIG10, VSIG10L, VSIR, VSTM2L, VTN, WASF3, WDR36, WDR91, WDSUB1, WHRN, WSB1, WWC3, WWTR1, XIAP, XPR1, XYLB, ZAP70, ZBED6, ZBTB43, ZC3H11B, ZC3H13, ZC3H7A, ZCCHC24, ZDHHC11B, ZDHHC2, ZDHHC23, ZFYVE16, ZFYVE21, ZFYVE26, ZMAT3, ZNF106, ZNF528, ZNF577, ZNF703, ZNFX1, ZSWIM4
Column: elife-63093-supp1.xlsx-DEG_siMITFvs_siCTRL-501Mel-Unnamed_2

Genes (2147): A2M, AADAT, AAMDC, AARD, ABAT, ABCA13, ABCB5, ABCD1, ABCG2, ABHD17C, ABI1, ABL2, ABLIM1, ABLIM2, ABTB1, ABTB2, ACACB, ACAD8, ACADM, ACADSB, ACAN, ACAP3, ACBD5, ACER2, ACLY, ACOT11, ACOX1, ACP6, ACSBG1, ACSF2, ACTG2, ACTN4, ACTR1A, ACVR1C, ACVR2B, ADAM12, ADAM15, ADAM19, ADAM23, ADAMTS18, ADAMTS9, ADCY2, ADD1, ADD3, ADGRB2, ADGRG1, ADGRG6, ADGRL1, ADM, ADPRH, ADRA2A, AEBP2, AFAP1, AFAP1L2, AGFG1, AGFG2, AGMO, AGO2, AGO3, AGO4, AGPAT3, AHCYL2, AHR, AIDA, AIF1L, AIFM2, AK2, AK5, AK9, AKAP8, AKR1A1, AKR1C1, AKR1C2, AKR1C3, AKT3, ALCAM, ALDH1A3, ALDH3A2, ALDH5A1, ALDOA, ALG13, ALG9, ALK, ALKBH2, AMACR, AMBRA1, AMDHD2, AMIGO2, AMMECR1L, AMOT, AMPD2, ANAPC13, ANK2, ANKH, ANKRD1, ANKRD10, ANKRD27, ANKRD28, ANKRD30B, ANKRD33B, ANKRD44, ANKRD46, ANKRD50, ANKRD9, ANKS1A, ANO4, ANO5, ANXA1, ANXA2R, ANXA3, AOPEP, AP1S2, AP2S1, AP3B2, AP3M2, APC2, APH1A, API5, APLP2, APOD, APOL2, APOLD1, APPL1, AR, ARF3, ARFGEF3, ARG2, ARHGAP12, ARHGAP15, ARHGAP28, ARHGAP29, ARHGAP35, ARHGDIA, ARHGEF11, ARHGEF16, ARHGEF19, ARHGEF2, ARHGEF25, ARHGEF40, ARID1B, ARID3B, ARID5B, ARK2N, ARL1, ARL15, ARL17B, ARLN, ARMC8, ARMC9, ARMCX2, ARMCX5, ARNT, ARPIN, ARRB1, ARSG, ART3, ASAH1, ASB2, ASB4, ASB9, ASPHD1, ASPRV1, ASRGL1, ASXL2, ATE1, ATF2, ATF3, ATF7IP2, ATG13, ATG16L1, ATG4B, ATOH8, ATOSA, ATOSB, ATP11A, ATP11C, ATP13A2, ATP1B1, ATP1B3, ATP2A2, ATP5F1C, ATP6V0D2, ATP6V0E1, ATP7A, ATP7B, ATRAID, ATRX, AURKB, AVL9, AZGP1, B3GALT1, B3GALT5, B3GAT1, B3GNT2, B3GNT5, B4GALNT3, B4GALNT4, B4GALT2, B9D2, BAG5, BAIAP2, BAMBI, BBS12, BCAN, BCAR1, BCAR3, BCHE, BCL9, BCOR, BECN1, BEND6, BEST1, BFSP1, BHLHE40, BHLHE41, BICD1, BID, BIN1, BIRC7, BLOC1S1, BMAL2, BMI1, BMP2, BMP7, BMP8A, BMP8B, BNIP2, BRD1, BRD10, BRF1, BRWD1, BSN, BST2, BTBD10, BTBD16, BTG2, C10orf90, C12orf57, C17orf67, C19orf12, C19orf53, C1orf115, C1orf21, C21orf91, C22orf23, C2CD2, C2CD5, C5orf15, C5orf22, C5orf47, C7orf25, C8orf58, CA11, CA8, CAB39L, CABLES1, CACHD1, CADM1, CADM4, CADPS, CALU, CAMK1G, CAMK2D, CAMKK1, CAP1, CAPG, CAPN3, CAPN5, CAPRIN2, CAPS, CAPZB, CARD14, CARHSP1, CARS2, CASZ1, CAVIN3, CBFB, CBR1, CBS, CBX7, CCDC102A, CCDC121, CCDC122, CCDC149, CCDC157, CCDC25, CCDC43, CCDC80, CCDC88C, CCL28, CCN1, CCN2, CCN3, CCNL1, CCNL2, CCSER2, CD200, CD22, CD274, CD44, CD63, CD68, CD74, CD81, CD83, CDC20, CDC25A, CDC25B, CDC42BPA, CDC42EP2, CDC42EP3, CDC42SE1, CDH1, CDH19, CDH2, CDH7, CDIP1, CDK14, CDK16, CDK2, CDK2AP1, CDK4, CDKN1A, CDKN2A, CDR2L, CDS1, CEACAM1, CEBPB, CELF1, CELF2, CEMIP, CENPU, CEP131, CEP170, CEP350, CEP63, CEP78, CERKL, CERS2, CFAP61, CFHR1, CHCHD6, CHD3, CHL1, CHN1, CHPF, CHRM1, CHRNA6, CHRNA7, CHST2, CHTF8, CIITA, CIT, CKAP2, CLASP1, CLCN4, CLCN5, CLCN7, CLDN1, CLDN14, CLIC4, CLIP1, CLK1, CLK3, CLMN, CLSTN1, CLTC, CNIH3, CNKSR3, CNN3, CNP, CNTRL, COASY, COBLL1, COG1, COL11A1, COL14A1, COL15A1, COL16A1, COL18A1, COL19A1, COL22A1, COL27A1, COL5A3, COL6A1, COL6A2, COL7A1, COMMD4, COMMD5, COMT, COPS8, COQ8A, CORO2A, COTL1, CPEB2, CPN1, CPN2, CPNE2, CPS1, CRBN, CREB5, CREBRF, CREM, CRIP2, CRISPLD2, CRLF1, CRMP1, CROCC, CROT, CRYAB, CRYL1, CSDE1, CSF2RA, CSGALNACT1, CSNK1A1, CSPG5, CSRP2, CSTB, CSTPP1, CTDSP1, CTHRC1, CTNNA2, CTNNBIP1, CTNND1, CTSA, CTSD, CTSH, CTTN, CTXN1, CTXND1, CXCL1, CXCR6, CXXC5, CYB561A3, CYB5R4, CYP27C1, CYP2U1, CYREN, CYTH2, CYTH3, DAAM2, DAB2IP, DACT1, DACT3, DAG1, DAP3, DAPK3, DBF4, DBN1, DBNDD1, DBNL, DCAF6, DCLK1, DCN, DCT, DCUN1D4, DDI2, DDR2, DENND1A, DENND2C, DENND2D, DENND5A, DENND6A, DENND6B, DEPDC1, DEPP1, DEPTOR, DEXI, DGAT2, DGCR2, DGKE, DGKG, DGKI, DHPS, DHRS1, DHRS11, DIAPH1, DIPK1C, DIRAS1, DISC1, DIXDC1, DKK1, DLL1, DLX1, DLX2, DMD, DMPK, DMRTA1, DNAAF2, DNAH10, DNAH9, DNAJA4, DNAJB12, DNAJC27, DNM2, DNMT1, DNMT3A, DNMT3B, DOCK10, DOCK7, DOCK9, DPP7, DPY19L1, DPYSL2, DRAP1, DRC4, DRD1, DSN1, DST, DUSP3, DUSP5, DYNLT3, EAF2, EDIL3, EDNRB, EEA1, EEIG1, EEPD1, EFCAB11, EFCAB14, EFCAB7, EFHC2, EFNA3, EFNB3, EFR3B, EGFL8, EGFR, EGLN3, EGR1, EHBP1, EI24, EID2B, EID3, EIF2B2, EIF4A3, EIF4E2, EIF4G3, ELF4, ELK3, ELOVL2, EMC9, EMID1, EMP1, EMP2, EMX2, ENC1, ENDOV, ENO3, ENOX1, ENPP1, ENPP2, ENPP4, ENPP5, ENTPD7, EPAS1, EPB41, EPB41L2, EPB41L3, EPB41L4B, EPB41L5, EPC2, EPG5, EPHA10, EPHA2, EPHA3, EPHA4, EPHA5, EPHB1, EPHB3, EPM2A, EPN2, EPOR, EPS15L1, ERBB3, ERBIN, ERGIC3, ERICH2, ERLIN1, ERO1A, ERO1B, ERRFI1, ERVMER34-1, ESRP1, ESYT2, ETFB, ETFRF1, ETNK2, ETS2, EVC, EVC2, EXOC7, EXOSC1, EXPH5, EXTL1, EYA1, EZR, F2R, F3, FABP7, FAM107B, FAM110A, FAM110B, FAM117B, FAM124A, FAM135A, FAM135B, FAM161A, FAM171A1, FAM174B, FAM186B, FAM222B, FAM229B, FAM234B, FAM3C, FAM78A, FANCB, FANCL, FAR1, FAR2, FARP1, FARP2, FASTK, FAT1, FAT2, FBXL13, FBXL19, FBXO10, FBXO17, FBXO32, FBXO41, FBXW5, FCGR2A, FCRLA, FCSK, FEM1C, FGF1, FGF13, FGF14, FGF2, FGF7, FGFR1OP2, FGFR4, FGFRL1, FHDC1, FHIP2A, FHL1, FHOD3, FICD, FIGNL1, FJX1, FKBP11, FKBP9, FLRT2, FLRT3, FLT1, FMN1, FN1, FN3K, FNBP1, FNBP1L, FNDC1, FNDC3A, FNDC3B, FNIP2, FNTB, FOLH1, FOS, FOSL2, FOXC1, FOXD2, FOXD3, FOXN2, FREM1, FREM2, FRMD4B, FRS2, FSCN1, FST, FSTL1, FTH1, FUT4, FUT8, FXR1, FXYD3, FXYD6, FYB1, FYCO1, FYN, FZD2, FZD5, FZD6, FZD7, FZD8, G3BP1, GABRA5, GABRB3, GABRP, GADD45A, GADD45B, GAL3ST4, GALE, GALK2, GALNT3, GALNT6, GALNT7, GAPDHS, GARS1, GAS7, GASK1B, GATA6, GATAD2A, GBP2, GBX2, GDF11, GDPD1, GDPD5, GFOD1, GINM1, GINS1, GIT2, GJA5, GJB1, GK, GK5, GLCCI1, GLDC, GLI3, GLMP, GLRX, GLS, GM2A, GMPR, GNA13, GNAL, GNB1, GNE, GNG2, GNG7, GNPDA1, GNPTAB, GNS, GOLGA1, GOLGA4, GOPC, GPAT4, GPATCH11, GPC2, GPC4, GPC6, GPCPD1, GPD2, GPR137B, GPR143, GPR153, GPR155, GPR157, GPR176, GPR37, GPR45, GPR55, GPR63, GPR84, GPR85, GPRC5B, GPSM1, GRAMD4, GRAP2, GRB10, GRB14, GRB2, GREB1, GREB1L, GRIK2, GRIN2B, GRK5, GSKIP, GSN, GSTK1, GSTO1, GSTP1, GULP1, HACD1, HADHB, HAPLN1, HAS2, HAS3, HDAC7, HDAC9, HDDC2, HDIP1, HEBP1, HECTD2, HEG1, HELZ, HERC1, HERC3, HERC4, HERPUD2, HEXA, HEXB, HHAT, HHEX, HIBCH, HIPK3, HIVEP1, HIVEP3, HM13, HMBOX1, HMGA2, HMGB1, HMGCS1, HMOX1, HNRNPD, HNRNPDL, HNRNPF, HNRNPK, HOMER1, HOXA3, HOXB9, HOXD1, HPGD, HPS1, HPS3, HPS4, HRCT1, HRG, HRK, HS3ST1, HS6ST1, HSD3B1, HSF2BP, HSF4, HSPA2, HSPA6, HSPG2, HTR2B, HTR7, HTRA1, HUWE1, HYAL2, ICAM5, ID2, ID3, IFI16, IFITM10, IFITM3, IFNGR2, IFRD1, IFT56, IGF2BP2, IGFBP5, IGSF3, IL10, IL10RB, IL15, IL16, IL17B, IL22RA1, IL27RA, IL6ST, IL7R, ILF3, ILK, IMMT, INF2, ING3, ING5, INPP5F, INTS3, INTS7, INTS9, IP6K2, IRAK4, IRF2BP2, IRF2BPL, IRF4, IRS1, IRS2, ISG20, ISM1, ITGA1, ITGA10, ITGA2, ITGA3, ITGA4, ITGA6, ITGA9, ITGB3, ITGB5, ITGB6, ITIH5, ITIH6, ITM2B, ITPKB, ITPR2, ITPRID2, JADE1, JADE2, JAZF1, JDP2, JRK, JUN, JUND, KALRN, KAT2B, KATNAL1, KAZN, KBTBD11, KBTBD8, KCNAB1, KCNAB2, KCNC1, KCND1, KCNG1, KCNJ10, KCNK5, KCNN2, KCNN4, KCTD13, KCTD7, KDELR2, KDM3B, KHDRBS3, KIAA0408, KIAA0930, KICS2, KIF13A, KIF1B, KIF21A, KIF26B, KIF3C, KIFC3, KIN, KIT, KITLG, KLC1, KLF10, KLF7, KLF9, KLHL15, KLHL20, KLHL24, KLHL28, KLHL29, KLHL6, KLHL8, KMT5B, KPNA5, KRABD2, KRCC1, KYNU, L1CAM, L3HYPDH, L3MBTL4, LACC1, LAMA1, LAMA4, LAMA5, LAMB1, LAMC1, LAMP2, LANCL1, LASP1, LCE2A, LCMT1, LCOR, LCP1, LCP2, LCTL, LDB3, LDHD, LEF1, LEPR, LEPROTL1, LGALS3, LGI3, LGR4, LHFPL4, LHPP, LIFR, LIMA1, LIMCH1, LIMD1, LIMD2, LIMK1, LIN7B, LINS1, LITAF, LMCD1, LMF1, LMLN, LMO2, LMO7, LMOD1, LMTK1, LNX2, LOC102724428, LOC730098, LONRF3, LOXL3, LOXL4, LPAR1, LPAR6, LPIN1, LPXN, LRAT, LRATD2, LRCH1, LRCH2, LRIG1, LRP11, LRP2, LRP2BP, LRP5, LRP6, LRRC27, LRRFIP2, LRRK2, LRRTM2, LSAMP, LSM7, LTA4H, LTBP3, LTBP4, LUC7L3, LXN, LYRM2, LYSET, LYZ, LZTS3, M6PR, MACF1, MACROH2A1, MAD1L1, MAEA, MAF, MAFB, MAFF, MAGEC1, MAGED1, MAGED2, MAGI1, MAGI3, MAK16, MAMDC2, MAML2, MAML3, MANEA, MANSC1, MAOB, MAP1LC3B, MAP2, MAP3K20, MAP3K7, MAP4K4, MAP4K5, MAPK1, MAPK11, MAPK3, MAPK8IP2, MARCHF10, MARCKSL1, MARK4, MATN2, MAZ, MBL2, MBLAC1, MBLAC2, MBNL1, MBP, MCEE, MCIDAS, MCTP1, MED15, MED23, MED28, MEF2C, MEGF9, METTL21A, METTL9, MEX3A, MGAM2, MGAT5, MGLL, MGP, MGRN1, MIA, MICAL1, MICAL3, MICB, MID1, MID1IP1, MIER1, MIGA1, MIIP, MIMS1, MINDY2, MITF, MKRN3, MLANA, MLC1, MLIP, MLPH, MME, MMP15, MMP16, MMP8, MOAP1, MOCOS, MOGS, MORN1, MOSMO, MOXD1, MPHOSPH9, MPPED2, MPRIP, MPV17L, MPZ, MRC2, MREG, MRPL3, MRPL34, MRPL36, MRPS10, MRPS28, MRPS6, MRS2, MSANTD3, MSC, MSH6, MSI1, MSRB3, MTBP, MTERF1, MTF2, MTIF2, MTMR2, MTMR9, MTO1, MTPAP, MTRR, MTSS2, MTUS1, MX2, MXD1, MYCBPAP, MYEF2, MYEOV, MYH3, MYL10, MYL12A, MYL12B, MYL6, MYO10, MYO1D, MYO3B, MYO9B, MYOF, N4BP2L2, NABP1, NALCN, NAMPT, NANOS1, NANP, NAP1L4, NARF, NASP, NAV1, NAV2, NAV3, NBPF1, NCAM2, NCEH1, NCKAP5, NCOR2, NCR3LG1, NDC1, NDN, NDRG1, NDST1, NDST3, NDUFA5, NEDD4L, NEK1, NEK7, NES, NETO2, NEUROG2, NF1, NFATC1, NFATC2, NFIB, NFYA, NGFR, NHSL3, NID1, NIN, NINJ1, NIPAL3, NKAIN4, NKX1-2, NLGN2, NLRP1, NMD3, NME6, NMNAT1, NMRK1, NMRK2, NNMT, NOAZFP, NOL4L, NOLC1, NOTCH3, NPAS2, NPAT, NPC1, NPPC, NPTXR, NR0B1, NR4A1, NR4A3, NRAS, NRCAM, NREP, NRG1, NRG3, NRIP3, NRP1, NRP2, NRSN2, NSD2, NSFL1C, NT5C, NT5DC2, NT5DC3, NUBP1, NUCKS1, NUDT15, NUDT4, NUDT4B, NUMB, NUP50, NUP58, NUP93, NUP98, NUPR1, NXN, NYAP1, OAF, OBSCN, OBSL1, OCA2, OLFML2A, OLFML3, OLIG2, OPA3, OPHN1, OPN3, OPTN, OSBPL3, OSBPL7, OSBPL9, OSGIN1, OSMR, OTUD1, OTUD3, OTUD4, OTUD7A, OTULINL, OTX1, P3H4, P4HA1, PABPC1L, PACS2, PACSIN2, PAFAH2, PAIP1, PALLD, PAM, PAQR5, PAQR8, PAQR9, PAX3, PAX9, PBRM1, PCBP3, PCBP4, PCCA, PCDH1, PCDH7, PCDHB15, PCDHGC3, PCID2, PCLO, PCSK6, PDE11A, PDE1C, PDE3A, PDE3B, PDE4B, PDE4DIP, PDE7A, PDE7B, PDLIM3, PDLIM4, PDLIM7, PDP1, PDPK1, PDXDC1, PEG10, PELI1, PELO, PEPD, PER3, PERM1, PFKFB3, PFKFB4, PFN2, PGF, PGGHG, PGM5, PHACTR1, PHACTR2, PHC2, PHF19, PHF3, PHF8, PHKA1, PHLDA1, PHLDB1, PHLDB2, PHLPP2, PI15, PICALM, PIK3AP1, PIK3CD, PIK3R3, PIMREG, PITPNM2, PIWIL2, PKD1L1, PKDCC, PKIG, PKM, PLA2G6, PLAAT1, PLAAT3, PLAT, PLB1, PLCB1, PLCE1, PLCL1, PLCXD1, PLCXD2, PLEC, PLEKHA1, PLEKHA4, PLEKHA5, PLEKHA6, PLEKHA7, PLEKHB2, PLEKHF1, PLEKHM2, PLEKHN1, PLEKHS1, PLK2, PLK3, PLLP, PLP1, PLPP3, PLPPR2, PLS1, PLS3, PLSCR1, PLSCR4, PLXNA1, PLXNA2, PLXNB2, PMEL, PMEPA1, PML, PNLIPRP3, PNMA2, PNP, PNPLA6, PNRC1, POGLUT2, POLE4, POLR1C, POLR3E, POLR3G, PORCN, POU2F2, POU3F1, POU3F2, POU3F3, PPARGC1A, PPEF1, PPFIA3, PPHLN1, PPIL6, PPIP5K1, PPIP5K2, PPM1A, PPM1F, PPM1H, PPM1J, PPM1K, PPP1R14C, PPP1R37, PPP1R3B, PPP1R9A, PPP2R1B, PPP2R2B, PRC1, PRDM2, PRDM4, PRDM7, PRDX1, PRELID2, PRICKLE2, PRKAG2, PRKAR1B, PRKCB, PRKCD, PRKCE, PRKCH, PRKCZ, PRKD3, PRKG2, PRKRA, PRMT2, PRMT7, PRNP, PRPF40A, PRPF40B, PRR14L, PRR3, PRR5, PRRT2, PRSS23, PRSS33, PRSS35, PRTG, PRUNE2, PSD2, PSEN2, PSIP1, PSMA7, PSMB7, PSME2, PSPH, PTBP2, PTCH1, PTCRA, PTMS, PTPA, PTPDC1, PTPN13, PTPN18, PTPN3, PTPRF, PTPRJ, PTPRU, PTPRZ1, PTTG1IP, PUF60, PVR, PXDN, PXK, PXN, PXYLP1, QDPR, QKI, QPCT, R3HCC1L, RAB11FIP2, RAB15, RAB17, RAB26, RAB27A, RAB31, RAB32, RAB34, RAB38, RAB39A, RAB3D, RAB43, RAB4B, RAB7B, RAB8B, RAC1, RAC3, RAD51D, RAI14, RALY, RANBP10, RAP1GDS1, RAPGEF1, RAPGEF4, RARA, RARG, RASA4, RASEF, RASGRF1, RASGRP3, RASL11B, RASSF4, RASSF5, RBL1, RBM20, RBM24, RBM39, RBMS2, RBMS3, RBPMS, RBPMS2, RC3H2, RCAN1, RCBTB2, RCHY1, RDX, RECK, RELL2, RERE, RETREG1, REV3L, RGL1, RGPD3, RGPD6, RGS1, RGS10, RGS12, RGS20, RGS3, RGS9, RGS9BP, RHBDF2, RHEBL1, RHOB, RHOBTB2, RHOJ, RHOQ, RHOT1, RIN1, RIPOR1, RIT1, RNASEL, RND3, RNF125, RNF14, RNF144B, RNF145, RNF148, RNF150, RNF152, RNF157, RNF207, RNF217, RNF44, RNH1, RNLS, RNPS1, ROBO1, ROBO2, ROPN1B, RORA, RORB, RPAP3, RPGRIP1L, RPH3A, RPL31, RPL41, RPRD1A, RPS27A, RPS6KA4, RPS6KA5, RRAGD, RRM2, RSBN1, RSPRY1, RTF1, RTF2, RTN2, RTN4, RTN4R, RUNX1, RUNX3, RUSC2, RUVBL2, S100A1, S100A10, S100A13, S100B, SACM1L, SALL2, SAMD1, SAMD5, SAR1B, SBSPON, SCAMP1, SCARB1, SCARB2, SCG2, SCGB3A2, SCIN, SCML1, SCML4, SCO2, SCRIB, SCRN2, SCUBE2, SCUBE3, SDC4, SDCBP, SDF2, SEC14L1, SEC14L2, SEC22C, SEC23A, SEC24B, SEC31A, SEMA3B, SEMA3C, SEMA3D, SEMA3G, SEMA4F, SEMA4G, SEMA5A, SEMA6A, SEMA6B, SEMA6D, SEPTIN11, SEPTIN5, SEPTIN6, SEPTIN9, SERGEF, SERHL2, SERINC5, SERP1, SERPINA3, SERPINB6, SERPINE2, SERPINH1, SERTAD4, SETD5, SETDB2, SEZ6L2, SFRP1, SFTPC, SGK1, SGK3, SGMS2, SGPL1, SH2D5, SH3BP4, SH3BP5, SH3GL2, SH3TC2, SHANK3, SHC1, SHC4, SHISA2, SHISA4, SHISA5, SHMT2, SHQ1, SHROOM1, SHROOM2, SHROOM4, SIDT2, SIRAL2, SIRPA, SIRPB1, SIX5, SKA2, SKAP2, SKIC8, SLAIN2, SLAMF7, SLC11A2, SLC12A7, SLC16A10, SLC16A6, SLC17A5, SLC18A1, SLC19A2, SLC1A4, SLC22A15, SLC25A13, SLC25A25, SLC25A35, SLC25A43, SLC26A11, SLC26A2, SLC28A3, SLC29A4, SLC2A10, SLC2A11, SLC30A10, SLC30A2, SLC30A5, SLC33A2, SLC35A2, SLC35F1, SLC37A2, SLC37A3, SLC38A7, SLC39A11, SLC39A14, SLC39A9, SLC41A1, SLC43A3, SLC44A2, SLC45A2, SLC46A3, SLC4A1AP, SLC4A2, SLC4A3, SLC5A3, SLC61A1, SLC66A1, SLC67A2, SLC6A9, SLC75A1, SLC7A5, SLC7A6, SLC8A1, SLC9A2, SLC9A6, SLCO2B1, SLCO3A1, SLCO4A1, SLF2, SLIT3, SLITRK2, SLX9, SMAD2, SMAD7, SMAD9, SMARCA1, SMARCC2, SMARCD1, SMC4, SMIM3, SMIM36, SMIM7, SMOX, SMPD1, SMPD2, SNAPC3, SNCA, SNPH, SNRNP27, SNRPB2, SNTB1, SNTB2, SNX1, SNX10, SNX14, SNX16, SNX25, SNX30, SNX8, SOCS1, SOCS2, SOCS3, SORBS1, SORBS3, SORCS1, SOX10, SOX13, SOX2, SOX4, SOX8, SP1, SP100, SP8, SPAST, SPATA22, SPATS1, SPATS2L, SPECC1, SPHK1, SPIN3, SPINK1, SPIRE2, SPNS1, SPNS2, SPP1, SPRING1, SPRY1, SPRY2, SPRY4, SPRYD3, SPSB1, SPTLC1, SQSTM1, SRCIN1, SREBF1, SRGAP2, SRGAP2B, SRGAP2C, SRGN, SRR, SS18, SSBP4, SSH1, ST3GAL2, ST3GAL5, ST3GAL6, ST6GAL1, ST7, ST8SIA1, ST8SIA6, STARD10, STARD13, STARD5, STAT1, STAT6, STEAP3, STIM2, STK10, STK32A, STK36, STK40, STMN3, STPG1, STRIP2, STX11, STX2, STX7, STXBP1, STXBP6, SUCO, SUFU, SULT2A1, SUOX, SUSD6, SVIL, SYNC, SYNJ2, SYNM, SYNPO2, SYNRG, SYP, SYS1, SYT14, SYT2, SYTL2, SZT2, TAB2, TAB3, TACC1, TACC2, TAF1C, TAFA3, TAMALIN, TANC1, TANC2, TANGO2, TAOK3, TBC1D14, TBC1D16, TBC1D23, TBC1D24, TBC1D2B, TBC1D4, TBC1D9, TBKBP1, TBX2, TCAF1, TCEA2, TCF12, TCF7, TCF7L1, TCF7L2, TCFL5, TCN1, TDRD3, TEAD1, TEDC2, TEKT3, TENT5A, TERF2, TERT, TESK2, TET3, TFAP2C, TFAP2E, TFB1M, TFRC, TGFA, TGFB1, TGFB3, TGFBR1, TGFBR3, TGFBRAP1, THBS1, THEM4, THG1L, THOC5, TIAM1, TIAM2, TIGD2, TIMM10, TIMM44, TINCR, TJP2, TK2, TKT, TLE4, TLN1, TLR3, TM2D3, TM7SF3, TMBIM6, TMCC1, TMCC3, TMCO4, TMED5, TMEFF2, TMEM106C, TMEM132A, TMEM138, TMEM145, TMEM150A, TMEM161B, TMEM164, TMEM169, TMEM177, TMEM178B, TMEM184B, TMEM192, TMEM198, TMEM214, TMEM217, TMEM229B, TMEM245, TMEM268, TMEM35B, TMEM38B, TMEM41A, TMEM47, TMEM50B, TMEM67, TMEM86A, TMOD1, TMTC2, TMUB1, TNC, TNFAIP6, TNFRSF12A, TNFRSF14, TNFRSF19, TNFRSF21, TNFSF12, TNIK, TNNT1, TNRC6A, TNRC6B, TNS1, TOM1, TOM1L2, TOP1MT, TOP3B, TP53BP1, TP53I3, TP53TG3D, TP53TG5, TPD52L1, TPM1, TPPP, TRABD2B, TRAF3IP2, TRAK2, TRIB2, TRIM2, TRIM48, TRIM62, TRIM63, TRIM67, TRIM9, TRIO, TRIP10, TRMT10B, TRMT11, TRPA1, TRPM1, TRPM3, TRPV3, TSC22D1, TSC22D2, TSC22D3, TSEN15, TSHZ1, TSPAN10, TSPAN15, TSPAN4, TSPAN7, TSTD1, TTC3, TTC39A, TTLL4, TTYH2, TTYH3, TUBA1A, TUBB4A, TUBB4B, TUBB6, TUBGCP3, TWIST1, TXNRD1, TYRP1, TYW3, UAP1, UBALD2, UBAP1L, UBASH3B, UBE2D4, UBE2E1, UBE2J1, UBE2K, UBE2Q2, UBE4A, UBE4B, UBTF, UCK1, UCN2, UGCG, UGGT1, UGP2, UIMC1, UNC13A, UNC80, UNK, UNKL, UPP1, UQCRB, USP15, USP18, USP3, USP32, USP46, USP53, USP6, VANGL2, VAPB, VAT1, VCAN, VDR, VEGFA, VEGFC, VEPH1, VEZT, VGF, VIM, VMA22, VMP1, VPS26A, VPS29, VPS53, VPS8, VSTM2L, VWF, WARS1, WASF1, WASF3, WASHC2A, WDR43, WDSUB1, WEE1, WIPF1, WIPI1, WLS, WNK1, WNK4, WNT2B, WNT5A, WSB1, WWC3, WWP2, WWTR1, XIAP, XPO6, XXYLT1, YES1, YPEL2, YPEL5, YWHAH, YWHAZ, ZBED5, ZBTB21, ZBTB41, ZC3H11C, ZC3H6, ZC3H7A, ZC3H7B, ZCCHC10, ZCCHC17, ZCCHC2, ZCCHC24, ZCCHC3, ZDHHC11, ZDHHC11B, ZDHHC20, ZDHHC5, ZFAND6, ZFP36L1, ZFTRAF1, ZFYVE16, ZFYVE26, ZFYVE28, ZIC5, ZNF106, ZNF114, ZNF207, ZNF264, ZNF268, ZNF280A, ZNF286A, ZNF300, ZNF33A, ZNF365, ZNF367, ZNF37A, ZNF425, ZNF43, ZNF441, ZNF487, ZNF517, ZNF518B, ZNF532, ZNF536, ZNF608, ZNF644, ZNF689, ZNF703, ZNF749, ZNF814, ZNFX1, ZNRF3, ZRANB3, ZSWIM6, ZWILCH, ZYX, ZZZ3
Column: elife-63093-supp1.xlsx-DEG_siMITFvs_siCTRL-SkMel28-Unnamed_1

Paper: PMC7857731 (part 4 of 5)
